Paper: PMC5912210
Source: Rummagene, which extracts columns of genes from supplementary tables. Genes are given as human symbols even where the study used another organism, and not in the table's order.

Column: v1.xml-Table_1-ProteinSymbol
Genes (20): AKT1 AKT2 AKT3 CBL DOCK7 EGFR GAB1 GRB2 MAPK1 MAPK3 PAK2 PLCG1 PTPN11 RAF1 RBP1 SHC1 SOS1 SRF STAT3 STAT5A
